Paper: PMC12493267
Gene lists read by software from the paper's tables and supplementary files (Rummagene). Names were converted to human gene symbols, whatever the organism studied; row order is not kept.

Column: BOC-117-e70036.nxml-TABLE_1-Gene
Genes (7): AP3B1 AP3D1 HPS1 HPS3 HPS4 HPS5 HPS6

Column: BOC-117-e70036.nxml-TABLE_1-Function
Genes (7): AP3D1 BLOC1S5 BLOC1S6 DTNBP1 HPS4 HPS5 HPS6
